Paper: PMC5766650
Source: Rummagene, which extracts columns of genes from supplementary tables. Genes are given as human symbols even where the study used another organism, and not in the table's order.

Column: fimmu-08-01902.nxml--Gene
Caption: that HLH could have a hereditary basis in some patients in the 1950s (11, 1**2**)  Genetic causes of hemophagocytic lymphohistiocytosis (HLH) and associated rapid flow cytometric screening testsPRF1UNC13DSTX11STXBP2SH2D1AXIAP/BIRC4RAB27ALYSTAP3B1NLRC4CD27ITKMAGT1
Genes (12): UNC13D, RAB27A, MAGT1, STXBP2, AP3B1, PRF1, NLRC4, ITK, CD27, LYST, SH2D1A, STX11
